Gene lists read by software from the paper's tables and supplementary files (Rummagene). Names were converted to human gene symbols, whatever the organism studied; row order is not kept.

Genes (14): ACTG2, AREG, COL17A1, HSPB1, KRT14, KRT17, KRT81, MCAM, MUCL1, MYL9, PIP, SCGB1D2, TAGLN, THBS1
Column: 41598_2019_50903_MOESM4_ESM.xlsx-CD146hiCD117hiVSCD146loCD117hi-Unnamed_3
Caption: genes (DEGs) among the three subpopulations were established by the NOISeq method (Supplementary Table **S7**)  Supplementary Table S7

Genes (713): AARD, ABAT, ABCA4, ABCC3, ACADSB, ACSF2, ADAMTS10, ADGRF1, ADIRF, ADM, ADORA1, AFF3, AGR2, AGR3, AGRN, AIF1L, AJUBA, AKAP12, AKR1B1, AKR1C3, ALCAM, ALDH1A3, ALDH2, ALDH3B2, ALOX15B, ALPL, AMFR, AMIGO2, AMPH, ANKRD30A, ANO6, ANPEP, ANXA2, AOX1, APCDD1, APOD, AQP5, AR, AREG, ARHGAP26, ARHGAP29, ARHGAP36, ARHGAP40, ARHGEF16, ARID5A, ARL4C, ARRDC3, ASPH, ASS1, ATIC, ATP13A5, ATP2C2, ATP6V1B2, BAG1, BARX2, BASP1, BATF, BBOX1, BCAM, BCAR3, BCAS4, BCL2L11, BDKRB2, BICDL1, BLVRA, BMERB1, BMP4, BPIFB1, BST2, BZW1, C10orf90, C11orf96, C12orf75, C19orf33, C1QL2, C1QTNF1, C1R, C1S, C20orf96, C21orf91, C2CD4A, C2CD4B, C3, C3orf52, C4BPA, C4BPB, C9orf152, CA12, CA8, CACNG4, CALD1, CALML5, CAPG, CAPN13, CAPN8, CARMIL3, CAVIN3, CBR3, CCDC88B, CCDC88C, CCL2, CCL28, CCL4, CCL5, CCND1, CD151, CD83, CD99, CDC42EP1, CDC42EP5, CDKN1A, CDKN2B, CDR2, CDYL2, CEACAM6, CEMIP2, CERS2, CERS6, CES3, CFD, CHAD, CHI3L1, CHI3L2, CHRD, CIB1, CITED4, CKB, CLDN11, CLDN8, CLEC7A, CLU, CMPK1, CMTM3, CMTM7, CNKSR3, COL12A1, COL22A1, COL3A1, COL4A1, COL4A5, COL4A6, COL6A1, COL6A2, COL6A3, COL7A1, CP, CPB1, CPE, CPEB2, CRABP2, CRIP1, CRIP2, CROT, CSF1, CSF3R, CST3, CTSC, CTSL, CTXN1, CUEDC1, CXCL13, CXCL17, CXCL3, CXCL5, CXCR4, CXXC5, CYB5A, CYB5R1, CYP1A1, CYP1B1, CYP24A1, CYP27B1, CYP4B1, CYP4F22, CYP4X1, CYP7B1, CYYR1, DAB2, DBNDD1, DCD, DCDC2, DCHS2, DCN, DDAH1, DDIT4, DEPP1, DGKD, DIO2, DLG5, DNAH5, DNAJC12, DNALI1, DNER, DOC2B, DPYSL2, DRAM1, DUSP10, DUSP16, DUSP23, DUSP4, DUSP5, EBF4, ECT2, EDARADD, EDNRB, EEF1A2, EEF1B2, EFHD1, EFNA1, EGFR, EGLN3, ELF5, ELOVL5, EMP2, EMP3, ENPP1, EPAS1, EPB41L1, EPS8, EREG, ERMP1, ESPN, ETNK2, ETS1, ETS2, EVA1C, EYA2, F2RL1, F3, FABP7, FAM174B, FAM20A, FAM20C, FAM222A, FAM43A, FANK1, FASN, FBLN5, FBN1, FBP1, FDCSP, FGA, FGB, FGFBP1, FGFR1, FGG, FHDC1, FHL2, FIBIN, FILIP1L, FKBP1B, FLNB, FMO5, FMOD, FNIP2, FOSL1, FOXA1, FOXC1, FOXI1, FRMD6, FSCN1, FSTL3, FUT3, FUT4, FZD7, G0S2, GABRE, GABRP, GADD45B, GAL, GALNT10, GALNT15, GALNT6, GDF15, GEM, GJB3, GLI3, GLIPR2, GOLM1, GPR160, GPRC5A, GPRC5B, GREB1, GSDME, GSTM3, GUCY1A1, HAPLN3, HDAC9, HDGFL3, HES2, HEY2, HGF, HLA-DRA, HLA-DRB1, HMGB3, HOXA3, HOXA4, HOXA5, HP, HPX, HS6ST2, HSD11B1, HSD17B2, HSPB1, HSPB8, HSPG2, HSPH1, ID3, ID4, IDO1, IER3, IFI16, IFI27L2, IFITM1, IFITM2, IGFBP2, IGFBP4, IGFBP7, IGSF1, IKBKE, IL13RA1, IL1B, IL1R1, IL1R2, IL23A, IL32, IL34, IL4I1, INF2, INPP4B, INPP5J, IRS1, IRX1, ISG15, ISLR, ITGA3, ITGA5, ITGAV, ITGB2, ITGB6, KCNJ2, KCNK5, KCNN4, KCNQ1, KIF3C, KIT, KITLG, KLK10, KLK8, KMO, KPNA7, KREMEN1, KRT15, KRT6B, KRT8, KRT80, KTN1, KYNU, LAMA3, LAMA5, LCN2, LIF, LIMCH1, LIPG, LMCD1, LOXL4, LPL, LTF, LURAP1L, LYN, LYPD6, LYPD6B, MAN1A1, MAOA, MAP1LC3A, MAP3K1, MARCKSL1, MARCO, MATN3, MDK, ME3, MEDAG, MELTF, MFGE8, MFSD2A, MGAT3, MGLL, MIA, MICAL2, MID1, MISP, MLPH, MMP1, MMP10, MMP12, MMP2, MMP3, MMP7, MOCS1, MPP7, MRAS, MREG, MRPS10, MS4A14, MS4A7, MSMB, MSX2, MT1F, MT1G, MTCL1, MUC15, MUCL1, MYB, MYBPC1, MYL9, MYOF, NBEAL2, NCALD, NCEH1, NDRG1, NDRG2, NDUFV2, NECTIN2, NEDD9, NEURL3, NFIB, NFIX, NFKBIZ, NIBAN1, NID1, NINJ1, NOD2, NOS2, NOXO1, NR4A1, NRP1, NTN4, NTRK2, ODAM, OLFM4, OPN3, OPRPN, ORM1, ORM2, OTUD1, P4HA1, PADI2, PALM, PAPLN, PAPSS1, PAWR, PCED1B, PCSK6, PDE4B, PDE8A, PDGFB, PDGFRB, PDLIM1, PDPN, PDZK1IP1, PEG10, PGBD5, PGCKA1, PGLYRP2, PGM1, PGM2L1, PHLDA1, PHLDA3, PHLDB2, PI3, PIGR, PIK3R1, PIP, PLAAT1, PLAT, PLAU, PLCD3, PLEKHS1, PLTP, PLXND1, PMP22, PODXL, POF1B, PPARG, PPP1R14C, PPT1, PRELID1, PREX1, PRLR, PRODH, PROM1, PROM2, PRR15, PRRX1, PRSS23, PRSS3, PSD4, PSTPIP2, PTAFR, PTGR1, PTGS1, PTHLH, PTP4A3, PTPN13, PTPN2, RAB11FIP1, RAB15, RAB24, RAB32, RAI14, RALGDS, RAPH1, RARRES1, RASAL1, RASEF, RASGEF1B, RASGRP1, RASSF4, RCAN1, REEP6, RFK, RGCC, RGMA, RGS1, RGS10, RGS2, RHOB, RHOBTB3, RIPK3, RNASE1, RNF145, RPH3AL, RPS12, RPS18, RPS19, RPS21, RRAD, RSPO3, RTN4RL1, RXRA, S100A1, S100A3, S100A7, S100A8, S100A9, S100P, S1PR3, SAA1, SAA2, SAA4, SCARA3, SCARB1, SCCPDH, SCGB1D2, SCGB2A2, SCGB3A1, SCUBE2, SDC1, SDC3, SDC4, SDR16C5, SEMA3B, SEMA3C, SEMA6A, SERHL2, SERPINA1, SERPINA6, SERPINB3, SERPINB4, SERPINB7, SERPINE1, SESN3, SFMBT2, SFN, SFRP1, SGK1, SHOC1, SIRPA, SLC12A2, SLC16A2, SLC18B1, SLC1A4, SLC25A37, SLC26A2, SLC28A3, SLC34A2, SLC38A2, SLC38A3, SLC39A6, SLC39A8, SLC40A1, SLC41A2, SLC43A3, SLC44A4, SLC51A, SLC5A1, SLC6A12, SLC6A14, SLC7A2, SLC7A8, SLC9D1, SLPI, SMAD3, SMARCD3, SMYD3, SNAI1, SNORC, SNPH, SORBS1, SORBS2, SORD, SOX10, SOX7, SPARCL1, SPDEF, SPP1, SPTSSB, SPX, SRPX2, ST6GALNAC5, STAC2, STC1, STC2, STEAP4, STK39, STMN1, STRA6, STX1A, STYK1, SULT2B1, SUSD3, SVIL, SYNM, SYNPO, SYTL2, SYTL4, TANC2, TAT, TBC1D9, TBX3, TCF7L1, TCIM, TCN1, TEX2, TFAP2B, TFCP2L1, TFF1, TFF3, TFPI, TFPI2, TGFB1, TGFB2, TGFB3, TGFBI, TGM2, THBS1, TIMP1, TIMP2, TLR2, TMC5, TMEM158, TMEM37, TMEM45B, TMSB4X, TNC, TNFAIP2, TNFRSF11A, TNFRSF12A, TNFRSF18, TNFRSF1B, TNFSF11, TNIP3, TNS4, TOX3, TP53I11, TP53INP1, TP53INP2, TPD52L1, TPST2, TRABD2B, TRAFD1, TRERF1, TRIM2, TRIO, TSPAN1, TSPAN15, TSPAN5, TTC39A, TUBA1A, TUBB2A, TUBB3, TWIST1, TWIST2, TXNIP, UCP2, UGCG, UGDH, UNC5A, VAMP1, VAV3, VCAM1, VEGFC, VNN1, VSIG2, WFDC2, WLS, WNT5A, WSB1, XBP1, XDH, ZC3H12C, ZNF385A, ZNF521
Column: 41598_2019_50903_MOESM4_ESM.xlsx-CD146loCD117loVSCD146hiCD117hi-Unnamed_3
Caption: genes (DEGs) among the three subpopulations were established by the NOISeq method (Supplementary Table **S7**)  Supplementary Table S7

Genes (456): AARD, ABAT, ACADSB, ACSF2, ADAMTS9, ADGRF1, ADIRF, ADORA1, AGR2, AGR3, AIF1L, AKAP12, AKR1B1, AKR1C3, ALCAM, ALDH1A3, ALDH3B2, ALOX15B, ALPL, AMIGO2, AMPH, ANKRD30A, ANPEP, ANXA1, AOX1, APCDD1, APOD, AR, AREG, ARHGAP29, ARHGAP36, ARHGAP40, ARL4C, ARRDC3, ASPH, ATP13A5, ATP2C2, ATP6V1B2, BARX2, BATF, BBOX1, BCAM, BCAR3, BCAS4, BCL2L11, BICDL1, BMERB1, BMP4, BPIFB1, BST2, C11orf96, C1QL2, C1QTNF1, C1R, C1S, C2CD4A, C3, C4BPA, C9orf152, CA12, CA8, CACNG4, CALD1, CALML5, CAPN8, CAVIN3, CBR3, CCDC88B, CCL2, CCL28, CCL4, CCL5, CD14, CD99, CEACAM6, CEMIP2, CFD, CHI3L1, CHRD, CITED4, CLDN1, CLDN11, CLDN8, CLU, CMPK1, CMTM7, CNKSR3, COL22A1, COL3A1, COL4A5, COL6A1, COL6A2, COL6A3, CP, CPB1, CPE, CPEB2, CRABP2, CRIP1, CROT, CRYAB, CSF1, CSF3R, CST3, CTSC, CTSL, CXCL13, CXCL17, CXCL3, CXCL5, CXCR4, CXXC5, CYB5A, CYP24A1, CYP4B1, CYP4F22, CYP7B1, CYYR1, DAB2, DCD, DCHS2, DCN, DEPP1, DGKD, DIO2, DNAJC12, DNALI1, DNER, DOC2B, DPYSL2, DRAM1, DSC3, DUSP10, DUSP4, DUSP5, EBF4, EDNRB, EEF1A2, EFHD1, EGFR, ELAPOR1, ELF5, ELOVL5, EMP2, ENPP1, EPAS1, EPS8, EREG, ERMP1, ESPN, ETS1, EYA2, FABP7, FAM20A, FAM222A, FAM43A, FBLN5, FBN1, FBP1, FDCSP, FGA, FGB, FGFBP1, FGG, FHL2, FIBIN, FILIP1L, FNIP2, FOXA1, FOXC1, FOXI1, FSCN1, FSTL3, FUT3, FZD7, G0S2, GABRE, GABRP, GALNT15, GDF15, GEM, GFAP, GLIPR2, GOLM1, GPRC5A, GPRC5B, GREB1, GSTA1, GSTM3, GUCY1A1, HAPLN3, HES2, HGF, HMGB3, HOXA4, HOXA5, HSD11B1, HSPB1, HSPB8, HSPG2, ID3, ID4, IDO1, IFI16, IFI27L2, IFITM1, IFITM2, IGFBP2, IGFBP3, IGFBP4, IGSF1, IKBKE, IL1R1, IL23A, IL34, INPP4B, INPP5J, IRX1, ISLR, ITGA5, ITGAV, ITGB6, KCNK5, KCNN4, KCNQ1, KIT, KITLG, KLK10, KLK5, KLK8, KMO, KRT14, KRT15, KRT5, KRT6B, KRT81, LAMA5, LCN2, LIF, LIMCH1, LIPG, LMCD1, LOXL4, LTF, LYN, LYPD6, LYPD6B, MAN1A1, MAP3K1, MARCO, MCAM, MEDAG, MELTF, MFGE8, MICAL2, MID1, MISP, MLPH, MMP1, MMP10, MMP12, MMP2, MMP3, MMP7, MOCS1, MPP7, MRAS, MS4A7, MSMB, MUCL1, MYBPC1, NCALD, NCCRP1, NDRG1, NDRG2, NDUFV2, NECTIN2, NEURL3, NFIB, NFKBIZ, NIBAN1, NID1, NINJ1, NTN4, NTRK2, ODAM, OLFM4, OPRPN, ORM1, ORM2, PADI2, PAPLN, PAPSS1, PCSK6, PDE4B, PDGFRB, PDZK1IP1, PGBD5, PGLYRP2, PHLDA1, PI3, PIGR, PIK3R1, PIP, PLAT, PLAU, PLEKHS1, PLTP, PLXND1, PODXL, PPP1R14C, PREX1, PRODH, PROM1, PRR15, PRSS23, PTGR1, PTGS1, PTHLH, PTN, RAB11FIP1, RAB24, RAPH1, RARRES1, RASAL1, RASEF, RASGEF1B, RASGRP1, RCAN1, REEP6, RGCC, RGMA, RGS10, RGS2, RHOB, RHOBTB3, RNASE1, RSPO3, RTN4RL1, S100A1, S100A3, S100A7, S100A8, S100A9, S100P, S1PR3, SAA1, SAA2, SCARA3, SCARB1, SCCPDH, SCGB1D2, SCGB3A1, SDC4, SDR16C5, SEMA3B, SEMA3C, SEMA6A, SERHL2, SERPINA1, SERPINA6, SERPINB3, SERPINB4, SERPINB7, SESN3, SFRP1, SGK1, SIRPA, SLC12A2, SLC18B1, SLC25A37, SLC26A2, SLC28A3, SLC34A2, SLC38A3, SLC39A14, SLC39A6, SLC39A8, SLC40A1, SLC43A3, SLC44A4, SLC5A1, SLC6A14, SLC7A2, SLC7A8, SLPI, SMAD3, SNORC, SNPH, SORBS1, SORBS2, SOX10, SPARCL1, SPDEF, SPP1, SPTSSB, SPX, SRPX2, ST6GALNAC5, STAC2, STC1, STC2, STEAP4, STK39, STYK1, SULT2B1, SUSD3, SVIL, SYNM, SYTL2, SYTL4, TAGLN, TANC2, TAT, TBC1D9, TBX3, TCIM, TFAP2B, TFCP2L1, TFF1, TFF3, TFPI, TFPI2, TGFB2, TGFB3, TGM2, TMC5, TMEM158, TMEM37, TMEM45B, TMSB4X, TNFRSF1B, TNFSF11, TNIP3, TOX3, TP53I11, TP53INP1, TRAFD1, TRIM2, TSPAN1, TSPAN15, TSPAN5, TTC39A, TWIST1, TWIST2, UCP2, UGCG, UGDH, VAV3, VGLL1, VNN1, VSIG2, WFDC2, WNT5A, XBP1, XDH
Column: 41598_2019_50903_MOESM4_ESM.xlsx-CD146loCD117loVSCD146loCD117hi-Unnamed_3
Caption: genes (DEGs) among the three subpopulations were established by the NOISeq method (Supplementary Table **S7**)  Supplementary Table S7

Paper: PMC6795797
